Source: Rummagene, which extracts columns of genes from supplementary tables. Genes are given as human symbols even where the study used another organism, and not in the table's order.

Genes (47): CPLX2 BIRC6 ARHGEF12 RPRD2 HK1 HIPK3 HSP90AB1 PTPRT KIF1A GSK3B SLC1A2 SNPH DST RGS7BP ATP9A GLUL CDC42BPB ACLY NCAN ADGRL1 AFF4 MAP1B GNB1 CALM3 DICER1 RAPGEF1 PREX1 MAN2A2 RERE GNAS CBX6 ADD1 ACTB LRP1 FASN TANC2 NCOR1 ATP1A2 ATP2B4 PRRC2B FRY NCS1 MYT1L NFIX NBEA MPRIP KMT2E
Column: 12915_2017_387_MOESM12_ESM.xlsx-Sheet1-Gene_symbols
Caption: Compartment; X axis is the negative log10 of the p values (see Additional file **12**)  Forty-seven brain Mov10/Fmrp/Ago2 cobound mRNAs. (XLSX 31 kb)

Paper: PMC5492891
